Paper: PMC8734027
Source: Rummagene, which extracts columns of genes from supplementary tables. Genes are given as human symbols even where the study used another organism, and not in the table's order.

Column: Table_1.xlsx-207-Symbol
Caption: with adapters. A total of 206 known diabetes-related genes were collected for capture ( **Supplementary File 1**)  Click here for additional data file
Genes (205): ABCA3, ABCC6, ABCC8, ACADVL, AGPAT2, AIP, AIRE, AKR1B1, AKT2, ALMS1, AMACR, APOC2, APOE, APP, APPL1, AR, ARL6, ARMC5, ARNT2, AVP, AVPR2, BAZ1B, BBS1, BBS10, BBS2, BBS4, BEST1, BLK, BLM, BSCL2, CASR, CAT, CAV1, CAVIN1, CBLB, CBS, CDH23, CDKN1C, CEL, CEP19, CFTR, CIDEC, CISD2, CNBP, CP, CPA1, CST3, CTC1, CTNS, CYP19A1, DCAF17, DHDDS, DKC1, DNAJC21, DNAJC3, DYRK1B, EDA, EDA2R, EFL1, EIF2AK3, EIF2S3, ELN, FBN1, FGFR1, FOXC2, FOXP3, FUZ, FXN, GAA, GATA3, GATA4, GATA6, GCK, GH1, GJA1, GJB3, GJB4, GLIS3, GLP1R, GLRX5, GLUD1, GNAS, GPIHBP1, GPR101, HADH, HAMP, HBB, HERC2, HESX1, HFE, HGSNAT, HJV, HNF1A, HNF1B, HNF4A, HTR1A, IER3IP1, IFT140, IFT172, IL2RA, IMPG2, INS, INSR, IRS1, ISL1, KCNJ11, KCTD1, KDSR, KLF11, KRT17, LCAT, LDLR, LEMD3, LEP, LEPR, LIG4, LIPE, LMF1, LMNA, MAGEL2, MAPK8IP1, MC4R, MKKS, MKRN3, MNX1, NDN, NEUROD1, NEUROG3, NKX2-5, NOTCH3, NSMCE2, OTX2, PARN, PASK, PAX4, PCBD1, PCNT, PDE11A, PDE4D, PDE8B, PDX1, PEX1, PEX6, PIK3R1, PLAGL1, PLCD1, PLIN1, PNPLA2, PNPLA6, POC1A, POMGNT1, PPARG, PPP1R3A, PRKACA, PRKAR1A, PROK2, PROKR2, PRPS1, PRSS1, PSTPIP1, PTF1A, RDH12, RFX6, RTEL1, SAMHD1, SARS2, SBDS, SDCCAG8, SLC16A2, SLC19A2, SLC29A3, SLC2A10, SLC2A2, SLC2A4, SLC40A1, SMAD3, SMAD4, SNRPN, SOX2, SOX3, SPINK1, STAT1, STAT3, TBC1D4, TCF4, TERT, TFR2, TINF2, TP53, TTC7A, TTC8, TTPA, TUB, TWNK, UBR1, USB1, USP8, VANGL1, WDR62, WFS1, WRAP53, WRN, XRCC4, ZFP57, ZMPSTE24
